Gene lists read by software from the paper's tables and supplementary files (Rummagene). Names were converted to human gene symbols, whatever the organism studied; row order is not kept.

Genes (102): FGF20, ASGR2, FNDC3B, CEBPZ, FAM184A, WASHC4, CEP350, AKT2, PTPN2, SBF2, ARFGAP3, PGM5, RARA, TTC9B, CHI3L1, PSMC4, SPEF2, GIMD1, ADORA1, AFG2A, ALOX12, SIM2, PRELID3A, KCNIP4, RNF24, OTOR, PPA2, GALNT1, MICU3, ALDH1L2, LLGL1, SLC35F2, SH3BP4, MYBPH, CIDEA, USP4, PRKD3, SNRPB2, GPX1, BFSP2, RIMS2, RHOA, AMT, SHMT1, MIEF2, MCM9, SMCR8, CDC6, CEBPZOS, ALKBH5, SLC16A11, BCL6B, GRID2, RAB39A, FLII, TSPAN14, SPAG17, UHRF2, TUBB6, WIPF2, SULT6B1, RABGAP1L, ISL1, NDUFAF7, ATP6V1G3, GFRA2, MYO15A, SPIRE1, GALNTL6, TET2, STK35, CCNP, RNF180, SULF2, DMGDH, TOP3A, NRBF2, PRDX6, NICN1, GRM7, TBCK, PEAK1, CEP76, ARSB, DNAJB14, A4GALT, SLC9C2, TRIM37, TASP1, SH2D4B, PDE4D, MAP3K10, DGKH, AFG3L2, RSU1, PSMG2, AIMP1, PACSIN2, SRPRB, ANKRD45, HMG20A, RAPGEFL1
Column: pone.0313297.s002.xlsx-Sheet1-gene

Paper: PMC11542855
